Source: Rummagene, which extracts columns of genes from supplementary tables. Genes are given as human symbols even where the study used another organism, and not in the table's order.

Genes (26): CRLF1 AREG PCSK2 EPPIN FGF5 EREG CX3CL1 APOA1 HRG PROK1 CRP TENM1 CCL17 SCGB3A1 BPIFB2 BMP3 PGC GLP1R MSTN DPP4 EDN3 KL LGR5 KLRC2 PROC CHST4
Column: Table1.DOCX-0-mRNA
Caption: Click here for additional data file

Paper: PMC9201220
